Paper: PMC4872418
Gene lists read by software from the paper's tables and supplementary files (Rummagene). Names were converted to human gene symbols, whatever the organism studied; row order is not kept.

Column: tp2015208x2.xls-GWAS_supplementary_table_1-Gene
Caption: Click here for additional data file
Genes (179): ABCG1, ACOXL, AGPAT3, ANK2, ANKFN1, ANO10, APLP2, ARHGEF3, ARL15, ARMC9, ARPC1B, BMP6, BPTF, C3orf52, CACNA1C, CACNA2D1, CADM2, CCDC157, CCDC7, CD247, CDC20B, CDH18, CELF2, CELF4, CEP128, CFAP20DC, CFTR, CLEC16A, CLEC4M, CNTN5, COLEC11, CRYL1, CSMD3, CSRNP3, CTSH, CYP24A1, CYRIA, DCC, DDAH1, DNAH3, DNAH8, DNM3, DNMBP, DNTTIP1, DPF3, DPP6, DSE, EFCAB11, EFNA5, EPHA6, FADS6, FBLN5, FSHR, FSTL5, GALNT17, GALNT18, GALNT7, GBE1, GDA, GON4L, GPR161, GRIA1, GRIK3, HDAC11, HIP1R, HK1, IGL, IL20RB, INSR, INTS2, IQUB, ITGA9, KCNAB1, KCNIP4, KNTC1, LCA5, LCLAT1, LGR5, LHX4, LIMD1, LMX1B, LRFN2, LRGUK, LRP1B, MACROD2, MAG, MAP7, MFAP5, MLIP, MOB3B, MUSK, MYO18B, NCAM1, NDUFAF2, NKAIN2, NKAIN3, NR6A1, NUP210L, NXPH1, OXTR, PALM2AKAP2, PARP11, PDE4DIP, PDZRN3, PEX11G, PEX6, PGM2, POLR3A, POU6F2, PPP3CC, PRDM16, PRKACB, PRKCE, PRKCH, PRKG1, PRR12, PSD3, PTGS2, PTPRD, PTPRT, RAB3C, RASEF, RBBP6, RBM19, RECK, RMDN2, RNASEL, SAMD4A, SAP130, SH3TC2, SHANK2, SHISA6, SHPRH, SLC13A5, SLC1A3, SLC2A9, SLC35F3, SLC7A8, SLCO3A1, SOX5, SPOCK1, SPSB4, SPTAN1, SRRM3, STAB2, STK10, STK32B, STXBP5L, SYNE3, TACC2, TAFA1, TAFA5, TARP, TBC1D19, THTPA, TMPRSS15, TMX4, TNFRSF19, TNFRSF1B, TOX3, TPD52, TRA, TRB, TRIP11, TUT4, TXNRD1, UBE2G1, UBE3C, UBXN6, UTRN, UVRAG, VAPA, ZBTB20, ZC3H13, ZNF100, ZNF24, ZNF407, ZNF469, ZNF75D

Column: tp2015208a.nxml--Gene
Caption: were associated with a diagnosis of ME/CFS in our cohorts (P<3.3 × 10−5; Supplementary **Table 1**)  Twenty-three most significant SNPs based on the GWAS and genotypic association test P-valueGRIK3LOC101929510KRT18P33ARMC9ARHGEF3EPHA6C5orf66CASC14PTDSS1RECK—UBAC2TRATRA/TRDFBLN5SLCO3A1TOX3CELF4AGPAT3
Genes (13): AGPAT3, ARHGEF3, ARMC9, CELF4, EPHA6, FBLN5, GRIK3, PTDSS1, RECK, SLCO3A1, TOX3, TRA, UBAC2
